Gene lists read by software from the paper's tables and supplementary files (Rummagene). Names were converted to human gene symbols, whatever the organism studied; row order is not kept.

Genes (2117): AACS, AAMP, AARS1, ABCB10, ABCB8, ABCB9, ABCF2, ABCF3, ABRAXAS1, ABRAXAS2, ACACA, ACLY, ACOT7, ACSL1, ACTB, ACTL6A, ACTMAP, ACTN4, ACTR1A, ACVR1, ACVR2A, ADAM28, ADAM8, ADCK5, ADCY3, ADCY6, ADD1, ADGRA3, ADGRG1, ADIPOR2, ADPGK, ADPRM, ADRA2C, ADRM1, AEBP2, AFAP1, AFAP1L1, AGAP3, AGO4, AHCY, AHSA1, AIFM1, AJUBA, AK7, AKAP10, AKAP7, AKNA, AKT1, AKT1S1, AKT2, AKT3, ALDH18A1, ALDH1A3, ALDH9A1, ALG1, ALG12, ALG14, ALG3, ALKBH5, ALOX5, ALPK1, ALS2CL, ALYREF, AMACR, AMIGO2, AMN1, AMOTL2, AMPD2, ANAPC11, ANAPC15, ANAPC5, ANAPC7, ANKMY2, ANKRA2, ANKRD1, ANKRD11, ANKS3, ANKS6, ANP32E, ANXA4, ANXA5, ANXA6, AP1B1, AP1G2, AP1M1, AP1S1, AP2A1, AP2M1, AP2S1, AP3D1, AP4M1, AP4S1, AP5Z1, APEH, APH1B, APMAP, APOC1, ARF1, ARF3, ARFGAP2, ARFIP1, ARHGAP1, ARHGAP12, ARHGAP21, ARHGAP32, ARHGAP39, ARHGAP42, ARHGDIA, ARHGEF28, ARID4A, ARIH2, ARL14EP, ARL2BP, ARMC9, ARPC1B, ARPC4, AS3MT, ASB7, ASCC1, ASCC2, ASNS, ATAD2, ATAD2B, ATAD3A, ATAD3B, ATF1, ATF4, ATF6B, ATG14, ATG4B, ATG9A, ATIC, ATL3, ATOSA, ATP13A1, ATP13A2, ATP1B1, ATP1B3, ATP2A3, ATP5F1A, ATP5F1B, ATP5IF1, ATP5MC1, ATP5MC3, ATP5ME, ATP5MJ, ATP6AP1, ATP6V0B, ATP6V0C, ATP6V0D1, ATP9A, ATXN2, ATXN3, ATXN7, AUP1, AURKA, B3GAT3, B4GALNT1, B4GALT1, B4GALT2, B9D2, BABAM1, BAG2, BAG3, BAIAP2L1, BAP1, BBC3, BBS10, BBS12, BCAP31, BCAR3, BCCIP, BCL2L12, BCL2L2, BCLAF3, BCO2, BEST1, BEX3, BFAR, BHLHE40, BHLHE41, BICRAL, BID, BIN3, BLZF1, BMP4, BMPER, BNIP1, BNIP2, BOP1, BORCS6, BRCC3, BRD10, BRD8, BRI3BP, BRICD5, BSG, BTBD6, BTBD8, BTD, BTF3L4, BTG1, BUB1, BUD23, C11orf58, C11orf68, C12orf60, C14orf93, C19orf25, C1GALT1, C1RL, C1orf216, C1orf74, C22orf23, C2CD3, C2orf42, C6orf62, C9orf78, C9orf85, CABIN1, CABLES2, CACNG6, CACYBP, CALM1, CALM3, CALR, CAMK1, CAPN15, CAPNS1, CARS2, CASC3, CASK, CASP8, CASP9, CAT, CAVIN1, CBLB, CBS, CCAR2, CCDC112, CCDC122, CCDC124, CCDC125, CCDC137, CCDC144A, CCDC150, CCDC167, CCDC174, CCDC18, CCDC198, CCDC50, CCDC86, CCNA2, CCNB1IP1, CCNG2, CCNI, CCNL1, CCNO, CCNT2, CCPG1, CCT2, CCT6A, CCT6B, CCT7, CD151, CD22, CD320, CD81, CDC14A, CDC37, CDC42EP3, CDC42EP5, CDC6, CDCA2, CDCA4, CDCA7, CDCA8, CDH1, CDIPT, CDK17, CDK2, CDK2AP2, CDKN1B, CDS1, CEBPZ, CENPI, CENPP, CENPV, CENPW, CEP120, CEP135, CEP290, CEP63, CES2, CFAP119, CFAP20, CFAP263, CFAP410, CFL1, CFL2, CHAC2, CHCHD1, CHCHD10, CHCHD5, CHCHD6, CHID1, CHMP1A, CHMP4C, CHPF, CHPF2, CHRNA5, CHRNB1, CHST7, CIAO2B, CIAO3, CINP, CIP2A, CIT, CKAP2, CKS1B, CKS2, CLASP1, CLCC1, CLCN2, CLCN4, CLDND1, CLEC4E, CLGN, CLIP1, CLIP4, CLK1, CLMN, CLPB, CLPP, CLPTM1, CLPTM1L, CLTA, CLU, CLUH, CMPK1, CMTM3, CMTR2, CNEP1R1, CNFN, CNN3, CNNM3, CNOT10, CNOT2, CNOT8, CNPY4, CNTRL, COA4, COA6, COG4, COL4A3, COL4A4, COMMD1, COMMD5, COPB1, COPB2, COPRS, COPS7A, COPS7B, COPS8, COPS9, COQ5, COQ8B, CORO1A, CORO2A, COX14, COX19, COX6B2, COX7A2L, COX8A, COXFA4, CP, CPAMD8, CPLANE1, CPNE1, CPOX, CPSF1, CPSF2, CPSF6, CPT1A, CRBN, CREB3, CREG1, CRELD2, CSF2, CSGALNACT1, CSNK1G3, CSNK2A1, CSNK2A2, CSRP2, CSTA, CSTF2, CSTPP1, CTBP1, CTBP2, CTDNEP1, CTNNB1, CTNS, CTSA, CTSO, CTSZ, CXCL16, CXCL6, CXXC1, CXorf38, CYB561D2, CYB5B, CYB5R3, CYBA, CYBC1, CYBRD1, CYC1, CYP1A1, CYP1B1, CYP24A1, CYP51A1, CYSTM1, DAB2, DAD1, DAG1, DAP, DAPP1, DARS2, DAXX, DBN1, DBNDD1, DBNL, DCAF5, DCTN1, DCTN4, DCXR, DDB1, DDHD2, DDIT4, DDX1, DDX19A, DDX23, DDX27, DDX39A, DDX41, DDX5, DDX50, DDX54, DDX59, DEAF1, DEF8, DENND1B, DENND6A, DEPDC1B, DERL3, DESI1, DESI2, DEXI, DGCR8, DGKD, DGKZ, DHCR7, DHRS1, DHX38, DHX9, DIAPH2, DLC1, DLG1, DLG4, DMTF1, DNA2, DNAAF5, DNAAF8, DNAAF9, DNAJB1, DNAJB11, DNAJC11, DNLZ, DNMT1, DNMT3B, DOCK10, DOCK6, DONSON, DOP1A, DOP1B, DPCD, DPM2, DPM3, DPP3, DRC9, DRG1, DTL, DUOX1, DUS2, DUS3L, DUSP16, DUSP23, DYNC1LI1, DYNLL1, DYRK1A, DZIP3, E2F8, EARS2, ECE1, ECHDC3, EDC4, EDN1, EEFSEC, EFCAB13, EFHD2, EFTUD2, EI24, EIF1, EIF1B, EIF2A, EIF2AK1, EIF2B1, EIF2B2, EIF2B5, EIF2S2, EIF2S3, EIF3B, EIF3E, EIF4A1, EIF4A2, EIF4EBP2, EIF4H, EIF5A, EIF5AL1, ELAC2, ELF2, ELOB, ELP6, EMC3, EMC4, EMC8, EML3, EMP3, ENO1, ENTREP3, EOGT, EPB41L1, EPC1, EPC2, EPDR1, EPHA4, EPHB4, EPHB6, EPN1, EPS15, ERAL1, ERCC1, ERCC2, ERCC3, ERH, ERI3, ESCO1, ESF1, ESPL1, ETFB, EVI5L, EVL, EXOC1, EXOC7, EXOSC2, EXOSC3, EXOSC4, EXTL3, EZH1, EZH2, FAABTP, FAAH2, FABP5, FADS1, FAHD1, FAM117A, FAM169A, FAM174C, FAM20C, FAM220A, FAM221A, FAM227B, FAM241A, FAM3A, FARS2, FARSA, FAS, FASN, FASTKD4, FAT1, FBLIM1, FBXL20, FBXO41, FBXO43, FBXO45, FBXO5, FBXO9, FBXW5, FBXW7, FCHO2, FCHSD2, FDFT1, FECH, FGD4, FGF19, FGF2, FGFBP3, FGFR1, FGFR2, FH, FHOD1, FIBP, FILIP1L, FIS1, FKBP1A, FKBP4, FKBP5, FLOT1, FLOT2, FLT3LG, FLVCR1, FN1, FNTA, FOXJ3, FOXO1, FOXO3, FPGS, FRMD4A, FTO, FTSJ3, FUNDC2, FUT1, FXR1, FXYD5, FZR1, G0S2, GAB1, GAB2, GABARAPL2, GALNT14, GALNT2, GAPDH, GATAD1, GCA, GCC1, GCH1, GCLC, GDF15, GDPD1, GET3, GET4, GFOD1, GFUS, GGA2, GGCT, GGH, GGNBP2, GGT1, GIN1, GINS3, GIT1, GJA1, GJB2, GJB3, GJC1, GLA, GLDC, GLRX5, GLYR1, GMPPA, GMPPB, GNA11, GNAI2, GNB1L, GNB2, GOLGA5, GOLGA8B, GOLGB1, GOLIM4, GOLT1A, GOPC, GORASP1, GOSR1, GOSR2, GOT2, GPATCH8, GPBP1L1, GPCPD1, GPKOW, GPN3, GPNMB, GPR137, GPR39, GPT2, GRAMD1B, GRB2, GREM1, GRK3, GRPEL2, GRWD1, GSAP, GSDMB, GSDMD, GSDME, GSE1, GSPT1, GSR, GSTCD, GTF2F2, GTF2H1, GTF3C2, GTF3C5, GTSE1, H1-0, H1-2, H2AJ, H2BC12, H3-3B, HACD2, HACD3, HACL2, HARS1, HAT1, HAX1, HDAC1, HDAC3, HDGF, HDIP1, HDLBP, HEATR3, HECA, HELB, HERC2, HERPUD2, HES1, HES6, HFE, HIBCH, HM13, HMBOX1, HMBS, HMCES, HMG20A, HMGA1, HMGCR, HMGCS1, HMGXB4, HMOX2, HNRNPH3, HNRNPL, HNRNPM, HNRNPU, HNRNPUL1, HNRNPUL2, HOXB5, HOXB6, HOXB9, HPDL, HPS1, HPS4, HRAS, HSBP1, HSD11B1, HSD17B14, HSD17B4, HSD17B7, HSD3B7, HSP90AB1, HSPA14, HSPA2, HSPA8, HSPB1, HSPH1, HTATSF1, HTRA2, HUNK, IAH1, IBTK, ICA1, ICAM3, IDH3B, IDH3G, IFRD2, IFT22, IGBP1, IGFBP6, IL10RB, IL11RA, IL18, IL1RN, IL2RG, IL31RA, IL32, IL7, ILF2, ILF3, ILKAP, IMMT, IMP3, IMP4, IMPA1, IMPDH1, INCENP, INF2, INHBE, INO80D, INPP4B, INTS1, INTS10, INTS6, INTS8, IP6K1, IPO9, IQCE, IQGAP2, IRAK1, IRAK3, IRAK4, ISOC2, ITGAE, ITGB1BP1, ITM2C, ITPA, ITPKC, ITSN2, IVNS1ABP, JDP2, JMJD8, JMY, JOSD1, JOSD2, KANK2, KAT2A, KATNB1, KATNBL1, KBTBD2, KBTBD4, KCNS3, KCNT2, KCTD18, KDM1A, KHNYN, KHSRP, KIAA0040, KIAA2013, KIF14, KIF23, KIF3A, KLF12, KLF2, KLF3, KLF7, KLHDC10, KLHDC4, KLHDC7B, KLHL24, KMT2D, KMT5B, KPNA4, KPNA5, KRABD4, KRABD5, KRT16, KRT6B, KRT8, KRT80, KTN1, KXD1, L3MBTL2, L3MBTL4, LACC1, LACTB, LAGE3, LAMP1, LAMTOR1, LAMTOR4, LANCL2, LAPTM4B, LARGE1, LARP1B, LAS1L, LASP1, LCA5, LDAF1, LDHB, LETM1, LETMD1, LGALSL, LIG4, LIPT1, LMAN2, LMAN2L, LMBRD1, LMNB1, LONP2, LONRF2, LOX, LPCAT3, LRATD2, LRIF1, LRIG2, LRP5, LRP8, LRPAP1, LRRC42, LRRC47, LRRC49, LRRC59, LRRC8B, LRRC8C, LRRC8D, LRSAM1, LRWD1, LSG1, LSM10, LSM12, LSM2, LSM3, LSM7, LSS, LTA4H, LTAP1, LTB, LTBP3, LURAP1L, LYPLA2, LYPLAL1, MACROH2A1, MAD1L1, MAD2L2, MAEA, MAGED1, MAGEF1, MALL, MAN2A2, MANF, MAP10, MAP3K11, MAP3K14, MAP3K3, MAP3K8, MAP4K2, MAP4K3, MAP4K5, MAP6D1, MAP7D2, MAP7D3, MAPK8, MAPKAP1, MAPKAPK3, MAPKAPK5, MAPRE2, MAST4, MASTL, MATN3, MB, MBOAT7, MBP, MCAM, MCCC2, MCM8, MCMBP, MCOLN1, MCOLN3, MCRS1, MDGA1, MDH2, MDM4, MEA1, MED10, MED29, MEF2A, METTL13, METTL17, METTL18, METTL3, METTL4, METTL5, MFN1, MFN2, MFSD11, MGAT1, MGAT2, MGAT4B, MIA2, MIA3, MICB, MICU1, MID2, MIDEAS, MIEN1, MIER1, MINDY4, MIOS, MIPOL1, MITF, MIX23, MKKS, MKRN2, MLEC, MLF2, MLH1, MLLT10, MLST8, MLYCD, MMAA, MMAB, MMADHC, MMD, MMP15, MN1, MNS1, MOB2, MOCOS, MOGS, MOSMO, MOSPD1, MOSPD3, MPND, MPV17L2, MRM2, MRNIP, MRPL13, MRPL20, MRPL27, MRPL3, MRPL33, MRPL35, MRPL37, MRPL43, MRPL49, MRPL51, MRPL52, MRPL53, MRPS10, MRPS14, MRPS18A, MRPS2, MRPS25, MRPS28, MRPS7, MSANTD4, MSH2, MSH6, MSL2, MSTO1, MT-CYB, MTA2, MTCH1, MTCH2, MTFP1, MTFR1L, MTG1, MTHFD1L, MTIF3, MTMR10, MTMR3, MTSS1, MTUS1, MTX1, MXI1, MYBBP1A, MYC, MYCBP, MYDGF, MYEF2, MYG1, MYH10, MYL6, MYNN, MYO10, MYO1B, MYO1D, MYO9A, MYO9B, MYRF, MYSM1, MZF1, N4BP2L2, N4BP3, NAA40, NABP2, NACC2, NADSYN1, NAGA, NAGLU, NAGPA, NAP1L1, NARF, NARS1, NAV1, NBN, NBPF15, NCAPD3, NCAPG2, NCAPH, NCAPH2, NCBP2AS2, NCCRP1, NCDN, NCEH1, NCK1, NCK2, NCKIPSD, NCLN, NDC1, NDUFA11, NDUFA12, NDUFA13, NDUFA8, NDUFA9, NDUFAB1, NDUFAF6, NDUFB1, NDUFB11, NDUFB2, NDUFB3, NDUFB6, NDUFC1, NDUFC2, NDUFS1, NDUFS7, NECAB3, NECAP1, NECAP2, NECTIN1, NEDD1, NEDD8, NEIL3, NEK9, NELFB, NELFCD, NEMP1, NES, NETO2, NFE2L1, NFE2L2, NFS1, NFYB, NHSL1, NIBAN2, NIF3L1, NKTR, NLE1, NMB, NMD3, NMRAL1, NNMT, NOAZFP, NOC2L, NOL12, NOP10, NOP56, NOSIP, NPHP4, NPRL2, NPRL3, NPY1R, NQO2, NR1H2, NRBF2, NRCAM, NRM, NRP1, NSF, NSMF, NSRP1, NTMT1, NTN4, NUAK1, NUAK2, NUCB1, NUDC, NUDCD1, NUP188, NUP210, NUP54, NUP62CL, NUP93, NUSAP1, OAZ1, OAZ2, OCLN, ODF2, OFD1, OGFOD3, OGT, OLFM1, ORAI2, OSGIN2, OTUB1, OXR1, OXSR1, P4HB, PABIR3, PABPC1, PAGR1, PAK4, PAN2, PANK1, PAPOLG, PAPSS1, PAQR9, PARK7, PARP1, PARP4, PARVB, PAWR, PBX1, PC, PCDHGC3, PCED1A, PCED1B, PCK2, PCMTD1, PCNT, PCNX3, PCSK7, PDAP1, PDCD10, PDCD5, PDCD6, PDE10A, PDE4B, PDE9A, PDF, PDGFA, PDGFB, PDIA4, PDIA5, PDIA6, PDLIM2, PDXDC1, PDXP, PDZK1IP1, PELI2, PELI3, PEPD, PES1, PET100, PEX12, PEX16, PFAS, PFDN4, PFN1, PGAM1, PGAM5, PGAP3, PGAP6, PGBD4, PGGT1B, PGM2, PGRMC1, PHB1, PHC2, PHF21A, PHGDH, PHKG2, PHRF1, PHTF1, PHYKPL, PI4KA, PIBF1, PIERCE1, PIGS, PIGT, PIK3IP1, PIM1, PIP4K2B, PIP5K1C, PITPNM1, PJA1, PKM, PLA2G15, PLA2G4A, PLAA, PLAG1, PLCB3, PLD1, PLD6, PLEKHA5, PLEKHJ1, PLIN3, PLK2, PLOD1, PLRG1, PMF1, PMM2, PMPCA, PMPCB, PMS2, PMVK, PNISR, PNKD, PNKP, PNMA2, PNP, PNPLA6, PNPLA8, POC5, PODXL2, POF1B, POGK, POGZ, POLA1, POLD2, POLD3, POLDIP2, POLE2, POLE3, POLE4, POLI, POLR1A, POLR1C, POLR2C, POLR2E, POLR2F, POLR2I, POLR2M, POLR3D, POLR3GL, POLR3K, POMT2, POP1, POP4, POP5, POR, POT1, POU2F1, PPARGC1A, PPFIBP2, PPHLN1, PPIB, PPIF, PPIL1, PPIL2, PPIL4, PPM1G, PPME1, PPP1CA, PPP1R15B, PPP1R2, PPP1R9A, PPP2R1A, PPP2R1B, PPP2R5C, PPP4R2, PPP4R3A, PPP5C, PPP6C, PPP6R1, PPP6R2, PRCP, PRDM1, PRDX1, PREB, PRELID1, PRELID3B, PRKACA, PRKACB, PRKAR1B, PRKCH, PRMT7, PRPS1, PRPS2, PRTG, PSAT1, PSG4, PSIP1, PSKH1, PSMA2, PSMA7, PSMB2, PSMB3, PSMB6, PSMC1, PSMC2, PSMC3, PSMC4, PSMC5, PSMD1, PSMD13, PSMD2, PSMD3, PSMD8, PSMD9, PSME3, PSMF1, PSMG3, PTBP1, PTDSS1, PTDSS2, PTEN, PTER, PTK2, PTK6, PTPA, PTPN12, PTPN21, PTPRJ, PTPRM, PTPRU, PUF60, PXDC1, PYROXD1, QDPR, QNG1, QPCT, QPCTL, QTMAN, R3HDM1, R3HDM2, RAB11FIP3, RAB1B, RAB2B, RAB3IP, RAB5A, RAB5C, RAB5IF, RABAC1, RABEP2, RABGAP1, RABGAP1L, RABGGTB, RAD17, RAD52, RALA, RALGPS2, RALY, RAN, RANBP3, RAP1GAP2, RAP2C, RAPGEF2, RARA, RARRES1, RASA2, RASEF, RASGRP1, RASL11A, RBBP7, RBFOX2, RBM10, RBM17, RBM19, RBM22, RBM39, RBM45, RBM4B, RBM8A, RBMX2, RC3H1, RCC1L, RCOR3, RDH11, RDH14, RELL2, RFTN1, RFX3, RHBDL2, RHCG, RHOB, RHOC, RHOT1, RHOT2, RIDA, RIMKLA, RIMKLB, RIN2, RIOX1, RITA1, RMP64, RNASEH1, RND1, RNF123, RNF139, RNF145, RNF157, RNF169, RNF181, RNF187, RNF214, RNF215, RNF217, RNF24, RNF40, RNF41, RNPS1, RORA, RP9, RPA1, RPA2, RPA3, RPAIN, RPAP2, RPF2, RPGRIP1L, RPL26, RPL5, RPL9, RPN1, RPN2, RPS19, RPS19BP1, RPS28, RPS6KA1, RPS6KA4, RPUSD3, RRAGA, RRM2, RRM2B, RRN3, RRP36, RRP7A, RRP9, RSL1D1, RSPRY1, RTCB, RTEL1, RTF1, RTF2, RTL8A, RTL8B, RTL8C, RTN4IP1, RUFY2, RUFY3, RUSF1, RUVBL1, S100A4, S100P, S100PBP, SAA2-SAA4, SACK1G, SAE1, SAFB, SAFB2, SAMD15, SAMM50, SAP30, SARS2, SATB2, SBF2, SCAF1, SCAMP1, SCAMP2, SCAMP3, SCAMP4, SCAP, SCAPER, SCFD2, SCLY, SCO1, SCP2, SDC1, SDCBP2, SDCCAG8, SDF2, SDF2L1, SDF4, SDHA, SDHB, SDK2, SEC11C, SEC61A1, SECISBP2, SELE, SENP3, SENP6, SENP7, SEPHS2, SEPSECS, SEPTIN5, SEPTIN6, SEPTIN9, SERF2, SERPINA3, SERPINB1, SERPINB2, SERPINB3, SERPINH1, SERTAD4, SESN3, SETD2, SETD5, SETDB2, SF3B5, SF3B6, SFN, SFPQ, SFXN1, SFXN5, SGMS1, SGO1, SGPL1, SGPP2, SGTA, SH3BP5L, SH3GLB1, SH3PXD2B, SH3RF1, SHARPIN, SHCBP1, SHISA4, SHKBP1, SHQ1, SHROOM2, SIAH1, SIAH2, SIM2, SINHCAF, SIPA1L1, SIPA1L2, SIRT5, SKIC8, SKP1, SKP2, SLBP, SLC12A6, SLC16A5, SLC16A9, SLC1A4, SLC22A15, SLC24A1, SLC25A19, SLC25A36, SLC25A39, SLC25A5, SLC27A3, SLC27A4, SLC30A4, SLC30A4-AS1, SLC35A2, SLC35A4, SLC35B1, SLC35B2, SLC35E4, SLC38A11, SLC38A12, SLC38A2, SLC38A7, SLC39A7, SLC41A2, SLC43A1, SLC4A2, SLC50A1, SLC52A2, SLC61A1, SLC6A14, SLC75A1, SLC7A2, SLC9B1, SLCO1B3, SLPI, SMAD2, SMAD7, SMARCA1, SMARCA4, SMC1A, SMIM14, SMIM30, SMNDC1, SMPD4, SNAI2, SNAI3, SNAP25, SNAP47, SND1, SNRNP40, SNRPA1, SNRPD2, SNTB1, SNU13, SNX1, SNX16, SNX17, SNX24, SNX6, SNX8, SOCS6, SOD1, SORD, SOS1, SOS2, SOX4, SPATA33, SPECC1, SPIDR, SPINDOC, SPOUT1, SPP1, SPPL2A, SPR, SPRED2, SPTBN1, SPTBN2, SQLE, SQSTM1, SRA1, SREBF2, SREK1IP1, SRGAP1, SRM, SRPK2, SRRT, SRSF9, SS18, SSBP1, SSRP1, ST6GAL1, ST6GALNAC3, STAG3, STAM2, STAP2, STARD3, STARD3NL, STARD7, STAT4, STEAP1B, STIP1, STK11IP, STK17B, STK24, STK25, STK36, STK38L, STMN3, STOML2, STRAP, STX16, STX17, STXBP3, SUGP2, SUMO3, SURF2, SURF4, SUSD6, SUV39H2, SWAP70, SYCE1L, SYDE2, SYNJ2, SYNRG, SYT1, SYT12, SYTL2, SYTL3, TADA2A, TAF1C, TAF1D, TAF4B, TAF7, TAGLN2, TANGO2, TANK, TAOK2, TAOK3, TAPT1, TARBP2, TATDN2, TATDN3, TAX1BP1, TAX1BP3, TBC1D15, TBC1D22B, TBC1D23, TBC1D4, TBC1D9B, TBL3, TCEA1, TCF19, TCF3, TCF7L2, TCP11L2, TEX261, TFDP1, TGDS, TGIF1, THAP5, THAP6, THG1L, THOC7, THUMPD1, TIA1, TICAM1, TIFA, TIGD6, TIMELESS, TIMM17A, TIMM29, TIMM50, TIMM8B, TIMP3, TJP1, TK2, TLR2, TLR6, TM7SF3, TM9SF1, TMBIM1, TMCC1, TMED1, TMED3, TMED9, TMEM106B, TMEM106C, TMEM109, TMEM115, TMEM127, TMEM138, TMEM161A, TMEM167B, TMEM168, TMEM170A, TMEM179B, TMEM183A, TMEM203, TMEM208, TMEM214, TMEM222, TMEM237, TMEM248, TMEM258, TMEM267, TMEM268, TMEM35B, TMEM50B, TMEM53, TMEM70, TMEM97, TMOD2, TMSB4X, TMT1A, TNFAIP6, TNFRSF11A, TNS1, TOE1, TOM1L1, TOMM22, TOMM34, TOMM5, TOR1A, TOR1AIP2, TOR4A, TOX3, TP53BP1, TP53BP2, TPCN1, TPGS2, TPI1, TPM3, TPRA1, TPT1, TRA2B, TRABD, TRABD2B, TRAF3, TRAF5, TRAF7, TRAP1, TRAPPC1, TRAPPC5, TRIB3, TRIM13, TRIM16, TRIM23, TRIM28, TRIM4, TRIM54, TRIP10, TRMT1, TRMT10B, TRMT13, TRMT2A, TRMT5, TRMT61A, TRMU, TRPC1, TRPM7, TRUB1, TRUB2, TSC22D2, TSEN15, TSPAN12, TSPAN17, TSPAN2, TSPAN3, TSPAN31, TSPAN4, TSPO, TSPYL4, TSR3, TTBK2, TTC1, TTC17, TTC33, TTC7B, TTC9, TTF2, TTI1, TTLL3, TTLL5, TTPAL, TUB, TUBA1A, TUBA1B, TUBA1C, TUBA4A, TUBB, TUBB2B, TUBB3, TUBB6, TUBE1, TUBGCP2, TUFM, TULP4, TUT7, TXN, TXN2, TXNDC17, TXNRD1, TYW5, U2AF1, U2SURP, UBA1, UBA52, UBAC1, UBB, UBC, UBE2C, UBE2N, UBE2R2, UBE2W, UBL3, UBL4A, UBL5, UBLCP1, UBN2, UBR7, UBTD2, UBXN2A, UEVLD, UFD1, UFL1, UHRF1, ULK1, UMPS, UNC45A, UQCC1, UQCC3, UQCC5, UQCR11, UQCRC1, UQCRFS1, URM1, UROD, USF2, USP11, USP13, USP25, USP3, USP31, USP33, USP39, USP5, USPL1, UTP6, UVRAG, UXT, VAC14, VANGL1, VARS1, VAV1, VCP, VCPIP1, VDAC1, VEZT, VGLL3, VHL, VIM, VKORC1, VMP1, VNN2, VPS45, VPS4A, VPS54, VXN, WAC, WDFY1, WDR4, WDR45, WDR46, WDR54, WDR5B, WDR74, WDR77, WDR81, WDR83OS, WDSUB1, WFS1, WIPI2, WNT7A, WNT7B, WRNIP1, XBP1, XIAP, XPO7, XRCC1, XRCC5, XRCC6, XXYLT1, YARS1, YBX1, YEATS2, YIF1B, YIPF3, YPEL1, YPEL5, YTHDC1, YWHAE, YWHAQ, YWHAZ, ZBED11, ZBED5, ZBED8L, ZBTB10, ZBTB2, ZBTB43, ZC3H11A, ZC3H15, ZC3H6, ZC3H7A, ZCCHC17, ZCCHC8, ZCCHC9, ZDHHC17, ZDHHC8, ZEB1, ZFAND2B, ZFAND3, ZFHX3, ZFP90, ZFYVE21, ZHX2, ZMAT1, ZMAT2, ZMIZ1, ZMYM5, ZMYND8, ZNF140, ZNF16, ZNF185, ZNF197, ZNF22, ZNF226, ZNF260, ZNF264, ZNF274, ZNF280C, ZNF280D, ZNF285, ZNF329, ZNF33A, ZNF33B, ZNF34, ZNF350, ZNF354A, ZNF397, ZNF404, ZNF417, ZNF419, ZNF436, ZNF438, ZNF451, ZNF461, ZNF484, ZNF502, ZNF511, ZNF512B, ZNF516, ZNF529, ZNF532, ZNF543, ZNF561, ZNF562, ZNF566, ZNF567, ZNF570, ZNF572, ZNF576, ZNF581, ZNF585A, ZNF585B, ZNF605, ZNF609, ZNF615, ZNF623, ZNF624, ZNF671, ZNF674, ZNF711, ZNF772, ZNF773, ZNF805, ZNF827, ZNF845, ZNF875, ZNG1E, ZNHIT6, ZNRD2, ZRANB1, ZSCAN12, ZSCAN21, ZSCAN30, ZSCAN9, ZSWIM9, ZW10, ZXDA
Column: 42003_2021_2095_MOESM4_ESM.xlsx-2b-DEGs_Cell_Lines-external_gene_name
Caption: in the biopsy samples. Thus, the final set consisted of 73 DEGs (Supplementary Data **2a**)  Supplementary Data 2

Genes (12): CELF5, EIF4B, ELAVL1, FMR1, HNRNPA1, HNRNPA2B1, PABPC1, PABPC4, PPIE, RBM24, TIA1, TIAL1
Column: 42003_2021_Article_2095.pdf-10-Unnamed_0; 42003_2021_Article_2095.nxml--RBP
Caption: Subsequently, we interrogated publicly available data to further investigate the putative SARS-CoV-**2**  RNA-binding proteins (RBPs) predicted to interact with SARS-CoV-2A549 Log2FCHNRNPA1HNRNPA2B1PABPC1PABPC4PPIECELF5FMR1RBM24EIF4BELAVL1TIA1TIAL1

Genes (26): ALDH1A3, ATF4, CENPP, CSF2, DAP, DDX39A, DUSP16, EIF4A1, FECH, FKBP5, HPS1, IL32, MT-CYB, PDGFB, PDZK1IP1, POLE4, PRDM1, PTPN12, RHCG, SERPINA3, SERPINB1, SNX8, TLR2, TMEM50B, VNN2, WNT7A
Column: 42003_2021_Article_2095.nxml--Gene

Genes (99): A1CF, ANKHD1, CELF1, CELF2, CELF4, CELF5, CELF6, CNOT4, CPEB2, CPEB4, DAZAP1, EIF4B, ELAVL1, ELAVL2, ENOX1, ESRP2, FMR1, FUS, FXR2, G3BP2, GRSF1, HNRNPA1, HNRNPA1L2, HNRNPA2B1, HNRNPC, HNRNPCL1, HNRNPDL, HNRNPF, HNRNPH1, HNRNPH2, HNRNPH3, HNRNPK, HNRNPL, HNRNPLL, IGF2BP2, KHDRBS1, KHDRBS2, KHDRBS3, KHSRP, LIN28A, MATR3, MBNL1, MSI1, NONO, NOVA1, NOVA2, PABPC1, PABPC3, PABPC4, PABPC5, PABPN1, PCBP1, PCBP2, PPIE, PPRC1, PTBP1, PUM1, PUM2, QKI, RALY, RBFOX1, RBM24, RBM28, RBM4, RBM41, RBM42, RBM46, RBM5, RBM6, RBM8A, RBMS1, RBMS3, RBMY1A1, SAMD4A, SART3, SFPQ, SNRNP70, SNRPA, SRSF1, SRSF10, SRSF2, SRSF3, SRSF5, SRSF6, SRSF7, SRSF9, TARDBP, TIA1, TIAL1, TUT1, U2AF2, YBX1, YBX2, YTHDC1, ZC3H10, ZCRB1, ZFP36, ZNF638, ZRANB2
Column: 42003_2021_2095_MOESM13_ESM.xlsx-Supplementary_Data_S11_RBP_site-RBP
Caption: 4 illustrates our analysis schema. We identified 99 human RBPs with a total of **11**  Supplementary Data 11

Paper: PMC8128904 (part 3 of 3)
